Paper: PMC7718985
Source: Rummagene, which extracts columns of genes from supplementary tables. Genes are given as human symbols even where the study used another organism, and not in the table's order.

Column: ott-13-12367.nxml--Gene
Caption: (LNK/SH2B3, CBL, NRAS, KRAS and PTPN11), transcription factors (RUNX1, NFE2, PPM1D and TP53). In **Table 3**  Recurrent Additional Mutations in MPNPVDNA methylationTET2DNMT3AIDH1/2Histone modificationASXL1EZH2mRNA splicingSF3B1SRSF2U2AF1ZRSR2SignallingLNK/SH2B3CBLNRAS/KRASPTPN11Transcription factorsRUNX1NFE2PPM1DTP53
Genes (14): NFE2, TET2, EZH2, DNMT3A, SF3B1, CBL, PPM1D, ZRSR2, U2AF1, ASXL1, PTPN11, RUNX1, TP53, SRSF2
